Paper: PMC10351678
Gene lists read by software from the paper's tables and supplementary files (Rummagene). Names were converted to human gene symbols, whatever the organism studied; row order is not kept.

Column: NIHMS1913597-supplement-Supplemental_2.xlsx-Sheet1-Supplemental_Table_S1_Oligonucleotides_and_TaqMan_probe_sets_used_in_this_study_
Caption: revealed a heterogeneous mixture of genes, including some that were commonly detected (Figures S3C; **Table S1**)
Genes (170): TGFBR1 NFKB2 HPRT1 LEF1 CTNNA1 SRC SHC1 GNRH1 ABL1 RBL1 MET FOS FAT1 TIAM1 MAPK1 TIMP2 PSCA MMP2 CYCS KRAS NR4A3 ITGB1 ELK1 MAX PECAM1 CASP9 AKT1 FYN DAPK1 NFKB1 MDM2 RHOC TSHR COL1A1 TGFBR2 FN1 DVL1 LAMB1 ETV4 MMP7 MAPK8 MGAT5 CDC42 JUN CDKN1B FGF2 S100A4 FXYD5 BCL2 BID AKT2 MMP14 SERPINE1 CCND3 GSK3B CEACAM1 GRB2 TGFB1 RAF1 TMPRSS4 KISS1R PTEN PIK3CA APC ITGB3 BRMS1 TCF3 HRAS ERBB2 MCAM KDR TIMP1 CDKN1A KISS1 GUSB CDKN2B CCND1 TPBG EPCAM CDK4 SMAD4 MMP9 FADD ARF6 SRY BAX PIK3R1 MMP10 IGF1 SET ITGAV TIMP4 FGFR4 CDKN2A BCAR1 SOS1 SPP1 CTBP1 ITGA2B CCND2 BRAF CDH1 SSTR2 CXCR4 SMAD7 RAC1 FAS HGF TP53 SNCG CRK SERPINB5 FASLG TWIST1 RHOA WNT1 CXCL12 BCL2L11 E2F1 MAP3K5 CTNNB1 RET MYC NME1 VEGFA MMP1 GAPDH RBL2 RELA CCL7 IGF1R SMAD2 MAPK3 CCNE1 PNN NCAM1 TCF20 KIT MTA2 LYPD3 IL18 DCC SYK EGFR NFKBIA HTATIP2 FZD1 HPSE VEGFC CD44 CTSK EPHB2 CDK2 PTGS2 PTK2 MTSS1 RB1 NF2 NRAS CCN4 MTA1 CASP8 MMP3 MAPK14 TNFSF10 BCL2L1 PTK2B MAP2K1 IL1B CD82
